Paper: PMC12333247
Gene lists read by software from the paper's tables and supplementary files (Rummagene). Names were converted to human gene symbols, whatever the organism studied; row order is not kept.

Column: 13018_2025_Article_6129.nxml-Table_2-Abbreviation_of_Core_Targets
Genes (10): HIF1A CASP3 STAT3 ALB IL6 TP53 JUN AKT1 TNF BCL2
